Gene lists read by software from the paper's tables and supplementary files (Rummagene). Names were converted to human gene symbols, whatever the organism studied; row order is not kept.

Genes (8): MELTF, MET, ERBB2, TFRC, ENPP3, AXL, TF, EGFR
Column: marinedrugs-18-00619.nxml--Target
Caption: and are now being evaluated in phase III of clinical trials for oncological indications (**Table 2**)  ADCs containing MMAE or MMAF as payloads in clinical trials. Data assessed on https://clinicaltrials.gov (recruiting or active/not recruiting) in October 2020. Sorted by payload and by clinical statusHER2MesothelinCD228CD71AXLLIV-1 AMETTFENPP3EGFR

Paper: PMC7761941
